Paper: PMC4169514
Source: Rummagene, which extracts columns of genes from supplementary tables. Genes are given as human symbols even where the study used another organism, and not in the table's order.

Column: pone.0106631.pdf-2-Genes
Genes (15): ATXN2 DAB2 DACH1 GCKR NAT8 PIP5K1B PRKAG2 SHROOM3 SLC34A1 SLC7A9 STC1 TFDP2 UBE2Q2 UMOD VEGFA
